Source: Rummagene, which extracts columns of genes from supplementary tables. Genes are given as human symbols even where the study used another organism, and not in the table's order.

Genes (183): ADAMTS3 SOX6 TNNI2 MCEE NRK EPYC HMGCLL1 C5orf15 P4HA1 GOLGA3 TNS3 ITIH6 R3HDM1 SALL4 GRP EDIL3 SNX7 SERPINH1 KCNN2 CSPG4 GSTT4 CNN3 ERG STRN3 MMP16 KLF14 HSF5 PMP22 SATB2 CIDEA CNMD FBXO7 EMP3 FGFBP2 SAMD4A MCOLN2 POLR3D RFTN2 FOXA3 SEC23A RAP2C RUNX3 COPA ADGRA3 UCMA SLC43A1 CSGALNACT1 ARCN1 COL11A2 MYO1D COL9A2 SLC2A13 MALT1 COL9A1 TMEM45A TPM2 GPC3 NLGN2 PAM SLC35D1 COL2A1 SEMA6A CADPS2 TSC22D2 CHD2 GALNT5 SOX9 PRKG2 PLCD1 ITGA9 PMM2 ANKRD36 IL16 KLHDC3 FAM135A GLS AADACL4 ZNF521 MELTF N4BP2L1 RNF217 SCUBE3 CEP63 MTMR12 TRABD2B MON2 ADM2 SUPT3H SEC24D ASPH LMAN1 PAPSS2 LGALS3 ACBD3 FZD9 UAP1 SEC31A MATN4 ATF4 ROR2 RRBP1 ITGA10 STEAP1B PEG10 STK26 SNAI2 DLK1 GDF10 PSD3 RBPJL SAR1B ACAN TNS2 WWP2 LIPN CALU FGF2 RARG SUSD5 XYLT1 COPB1 CREB3L2 STEAP1 FLNB GSDMC UNC5C FAM114A1 SORBS1 CLEC3A DYNC1I1 CIMAP1A SLC25A33 DDR2 HNMT KLHDC10 COPZ2 FBLN7 RAB4B P4HA3 PPRC1 PLCB1 FNDC3B MATN1 AMMECR1 ALDH1L2 COL11A1 NMRK1 WNK4 GHR LPAR4 TMED3 IFITM10 MOGAT3 HAPLN1 SOX5 UGP2 KLHL13 BCAT1 GFPT1 SLC35H1 EXTL1 MEST NKX3-2 SDC4 SLC5A3 RNF144A P3H1 IL12A NDUFAF2 PLOD3 SYNPO PI3 PIBF1 WFDC1 SCARB1 LNP1 SRGAP2 DHRS3 IRS1 C11orf58 NLGN3 FIBIN PPP1R3B
Column: 41593_2026_2432_MOESM2_ESM.xlsx-Supplementary_Table_2-Unnamed_1

Genes (193): EYA1 MAP2K1 HS3ST1 HSD17B12 STK38L TECTB SPRY2 CRHR2 PRTG NCKAP5 F11R KCNE5 SLC44A5 WASF3 ST6GAL1 EXPH5 PGM5 RTN1 ADAMTS6 GAL3ST4 FAM234B NECTIN3 LGALS14 PROM1 KIF1B HSD17B3 CPNE5 MRE11 SNX9 CWC27 MYO5B UGT3A1 TMEM132D IFNE GDPD1 TRPC5OS HSD11B2 RAB40A INSRR GLP1R ID2 SALL1 HRK RTL4 SNRPA JAG1 LBX2 KCNJ6 ZDHHC2 ZNF69 THRB DDX21 SEPTIN6 MPHOSPH9 BEND7 COL4A3 SYT9 KLHL11 SAMD13 CDKN1B AGPAT5 KCNMB4 SOX13 AGTR2 CNTN6 ME3 DMBT1 PRSS23 TECTA BEND6 CHMP4C XPOT STOX1 GVQW3 COX6B2 RELL1 SHC3 MCTP1 ATP6V0A2 GARIN5B ABHD17B PLEKHG4 HMSD CUX1 PAQR6 SHISAL2B RNF180 RHOV PAK1 KCNJ1 ST6GALNAC5 TC2N TMEM221 MTX1 OR6J1 TEX13D IL1RAPL1 CDC14B BAIAP2 PCSK6 HMCN1 ESR2 ARB2A MMD ZNF600 SMIM9 TACC2 METTL21A LEPROTL1 SH2D4A TTYH1 GALNTL5 OLIG1 CXCR3 RABGAP1L ANO1 SLC34A1 SH2D1A ACSL3 ACOT13 ZMAT3 GRHL1 COL4A4 HES5 MTERF3 CELF2 SSX2IP DENND1A PLCB4 ZNF611 MAML2 TSPAN12 SKP1 GNA14 SALL3 GSDMB FBLIM1 ATXN7 PHACTR1 HBQ1 BOD1L1 UBE2W BBC3 TBCEL FGF20 LGR5 PRELID2 IGFBP3 PTPRK GYG1 TRMT9B SGPP1 RORB AGO1 NTRK1 NTF3 SNX25 ERVV-1 ZNRF4 RNASE13 AGAP1 ZFYVE9 TMPRSS2 SIPA1L1 SRGAP1 ITSN1 TSPAN8 SREK1IP1 ZNF821 ADAMTS14 RPS6KA1 OR52A1 PRKX CIMIP2A NDRG2 HEY2 LPO PRR22 ENPP7 C11orf97 PKIA UMOD FAM204A SYNE2 DDC ACSS3 CYP26B1 TRIM35 TRAT1 ADIG NHS ELSPBP1 INMT
Column: 41593_2026_2432_MOESM2_ESM.xlsx-Supplementary_Table_2-Unnamed_2

Genes (744): TRAPPC12 EXT2 CETN3 TRAPPC5 CCNJL CCP110 SC5D ZNF664 FDXR HBB TMEM253 SRSF12 ZNF284 LAYN NIPAL2 GOLGA8K THOC7 DCUN1D1 FASTKD5 SHC2 STK31 GRXCR1 SERF1A ATOH7 HSD17B7 CFD VCF1 MREG BBS7 SACM1L BUD31 SEPTIN11 PLAAT1 FBXO32 LEO1 COBL L3MBTL4 CEBPG DNM1L LEFTY1 NRXN3 TSC1 CTAGE8 PIP5KL1 LTK PCDH15 TRPC5 WDCP PCDHGA11 POTEE CCDC188 PRXL2A ZNF710 BAHCC1 OR2C3 FHL1 PACC1 ENPP4 SLC25A27 SCN1B SHKBP1 ACOT1 OR5V1 SURF1 ORMDL3 TUNAR DOK1 NEIL1 TNR RIMBP2 TDRD9 TCF7 FTCD UNC80 ZNF555 CTH CCER2 DCST2 ZNF548 C6 CASP5 AAR2 ANKRD30A PENK MEPCE RAMP1 ZPR1 ALMS1 PPCS CYP4F3 NABP2 C1orf174 BST1 PGAM5 PSG1 ACE FAM180B CRX CEP295NL SOWAHA ERCC4 MAPK14 NECTIN4 RAD23B LSAMP WNK1 DHFR2 B3GNT4 TADA3 SFTPD CCDC62 C7orf25 RAB14 PRKCA TMEM91 GID4 ADAM12 SAXO6 RGPD1 AGA EMC10 FBXO25 PRRT3 HPCAL1 AGPAT1 RNF182 SH3PXD2A RAD9B CYB5R5 CD80 ZNF225 DNASE1L2 TAFA4 SLC2A4 SLC7A13 NEUROD6 KRTAP5-10 ENAH KCNE2 SPAM1 EME2 ZNF426 TAF4B HRH3 METTL22 AKNAD1 OCIAD2 ZNF747 MLF2 BMI1 NHSL1 TMEM164 ERCC3 MGAM ARSA LSG1 SEMA6B NDUFAF1 ESPNL ANGPTL5 DNAJB4 TLCD4 AANAT GPATCH3 LZTFL1 ME2 TAL2 C10orf105 RNF141 GOLT1A YPEL2 CPTP AIRIM RING1 PACSIN2 ABHD14B LMNA RFC2 PAPSS1 BST2 IFIT5 RASSF10 FYRD1 OS9 INKA2 NNAT FSD1L CCDC59 ZNF480 C1QTNF6 TCAP LRG1 PIN1 LRRTM1 KSR1 LGALS3BP LCN10 MRPL44 KCNC4 UCK1 SLC25A19 MAML3 LTC4S GOLGA8O DRICH1 STK39 CHIT1 C9orf85 CRTC2 ACSL4 SLC15A5 GPR22 ZNF808 CACNB2 OXCT2 DPH2 PEX39 GDE1 GRM4 GADL1 PPM1G KCNH8 PRG4 OTUB1 WWC1 F12 ITIH4 B3GNT2 SPTBN2 RPS6KA5 PNO1 GPR142 PZP SSC5D MICU3 TAS2R19 USP24 AGPS DDHD1 URB2 FAM177B AZIN1 PKHD1L1 BRD3OS CASZ1 FRMD1 GALNT6 TYW2 DDX10 SRRM4 UTP18 ABHD12 AHNAK2 RRP1 MARK4 TRIM21 BCO1 ZNF696 SGTA C10orf95 CRPPA SVBP TESC PSMB3 ATP8B2 TRMT2A PDCL CNGB1 DHCR24 BCL7B CYP4F22 STK33 RALB ZNF157 HEATR9 FAM124A VWA8 CBFA2T2 PROSER3 GADD45G NTN4 MYPOP GTF2IRD1 PDYN ZNHIT2 SELENOM ZNF490 CDYL2 ADPRHL1 SPMIP1 PPP2R2C ZNF185 UNC5B HK1 ABCA5 NECTIN1 NXT2 XKR4 PRMT5 NUDT13 SLC22A1 FANCF DENND4A ZFTRAF1 WIPI1 PACRGL ZNF711 FAM91A1 INTS10 ADGRD2 STAR FITM2 PLEKHG6 COL22A1 ACP2 NOL11 UBAP1L GPN2 ZNF221 EXOSC5 AZU1 TNRC6A PDIA6 EDA2R STRBP TNC NTMT1 GLB1L HSPB2 C5orf22 CATSPERB PALM3 KLHDC7B VIPR2 DAXX SPATA46 CLDN4 GPATCH4 HDAC1 SLC26A8 FGFR3 HS3ST3B1 SAA4 SPATC1L NRCAM BACH2 GLYR1 BCR HEATR5A SEZ6 SEMA5B ACTR5 PSTPIP1 BCL7A RBFOX2 VMA21 BMP8A ADGRF3 TAF13 PFKFB1 LDB3 KIF24 PGM2L1 ICE2 ZBTB40 ZFP28 KLHL30 ZNF687 TMEM184A CSTF3 PLEKHG5 SEMA3G SLC39A8 GJC2 MIB1 L1TD1 PPFIA4 IPPK BRD9 ATP11A MUC5B TEP1 NAGA XPO5 GTF2H2C GPX3 DPP6 CDH15 SPMAP2L CBFA2T3 EVI2A ATP7B PSMF1 SNTA1 ELAC2 KRABD4 ZG16B PNCK TRPV6 ADIPOR1 LCLAT1 VIPR1 LYSMD2 NAA11 ARHGAP9 GUF1 TMPRSS4 PURA RFLNA CDK5 ALG13 IGSF5 RDX ALDH4A1 INSIG1 LRRC52 EIF4E3 SSBP3 HM13 UGT8 RAB11FIP1 RNF138 GATB RUNDC1 HRAS SH3RF2 ATF5 MAN2B2 TPH2 DDIT4L AFDN TLR9 TCTN2 TMEM150C POGK KAZALD1 METTL14 TBC1D10A GRM1 PLIN4 PPM1M CHD7 SHMT2 EHMT2 KDM6B BOP1 KIAA2013 CSNK2A2 ASAH2B VBP1 POLL RDH12 SINHCAF PPP1R3D AIPL1 STK36 MYO16 RAB3B FGF22 AP1S3 DENND1B NPIPB7 BAZ1A MAT2B CTSA RFFL PNLDC1 GRK2 SLC29A3 PCP4 MIER3 EIPR1 RBM19 COQ9 TOM1L2 RAP1B OPTC MTA2 KANSL1L RIOX1 JSRP1 ACTN3 CD8B2 GSK3B MAPKAPK5 ATPAF2 ZNF416 CIMAP1D DNAJC25 B3GAT3 NIN SSTR2 TMEM69 NEURL1B GAL3ST3 SIPA1L3 CNR1 TMEM217 FEM1B IDH3A ATMIN LAMTOR1 TARBP1 HIP1R PRPF19 SBNO1 GLT8D1 GKAP1 LAMB4 ZNF256 CRYBB2 SCLY DNAJC11 NUMB NPM3 TCERG1L LRRC2 EFNB3 USP44 FECH TCF24 PDZD7 PDE9A CPT1B KIAA1217 UMODL1 NPHS1 CLPSL1 ASB1 ENKD1 ATP6V0D1 VWA5B2 EBF4 CAPRIN1 FBXO3 LIPA TAS2R4 DISC1 UBE2J2 RPGRIP1 STX1A CHST11 RPS6KA6 ATP8A1 RGPD8 RERE ABR PRKCZ CCDC159 EML1 OBI1 ATP5MC1 HINFP ZNF560 RNPS1 RTL9 HES6 SHROOM2 ATP2A2 ALDH9A1 DCST1 VPS8 ASAH2 SLC39A5 ADRA2C GRIN2C LRRC3 CYP3A4 SLC52A3 C12orf56 IFT46 PIWIL4 CDYL APBA3 RYR3 GRIN2D ABTB3 GALE RGPD3 CYSRT1 KCNK17 WDR97 AGMAT SNX22 PRKAA1 KIAA1958 CENPT OR3A2 B3GALT5 PER2 PSMB7 RECQL ZDHHC4 THAP12 LEMD2 SHLD3 KLHDC8A GPR35 CC2D1A KLF15 NR1H4 SGF29 HAS3 AHCY NLRP9 HDAC10 PTPN3 ZNF765 NANS EPGN KLHL4 ZNF648 SERPIND1 PCDHGA2 CTBS TMCC2 SLC6A5 ACLY TMPRSS12 UBE2F HPX PCMTD2 KIF1A MAPKAPK2 TRIB3 ARHGEF3 SYNE4 IRAK1BP1 RGP1 PORCN CTSK PNP GOT1 ZSWIM1 CCDC91 NPIPB6 UXT ZNF528 CHRNG SCN8A BCL2L1 PACSIN1 DNAJC24 PLPP4 RCN1 SHANK2 TBC1D30 RAE1 THSD7B SVIL TSSC4 SSBP1 DAAM1 SLAIN1 BARHL1 MYO15A TEC RTN4IP1 TMPRSS6 SUPT5H APEH WDR35 ICAM3 EYA4 EPHX1 ZNF597 MYO3A TTC7B CTDP1 SERP2 SLU7 TDRD1 CACNA1D SLC24A2 NHLH1 CYP21A2 TMCO1 BLTP3A CRKL ZNF316 THEMIS EYA2 CALCB SLC12A3 ELAC1 ANGPT1 SENP8 CADPS NAIF1 OPN4 TRAPPC6A MIEF2 FMN2 TRPV5 DUSP28 ALKBH4 MAPK8 SLC67A1 MFAP5 SERPINF2 NPFF VSIG1 TTC19 ADGRL3 JADE3 LRP11 ANKRD65 AGTRAP DDX19A NR1I2 KCNIP3 ZNF574 SYBU FAM184A SLC14A1 MRPS31 RUFY1 ZNF629 HENMT1 SUN1 RSAD2 ATG16L1 SEMA3F NIPSNAP3B CORO2A NPAP1 CMTM7 PAQR9 FGF8 MYO6 SIRAL1 TOR2A ACE2 MPV17L2 CDH23 GATA1 OTUD7A SLC25A53 KGD4 CIB2 B4GALNT3 SMPDL3A RBP7 CDCP1
Column: 41593_2026_2432_MOESM2_ESM.xlsx-Supplementary_Table_2-Unnamed_3

Genes (95): CBLIF POTEG NR6A1 GXYLT1 SMAD7 IVNS1ABP MAN1C1 HTR3D ECHDC2 ADAMTS18 PACS1 SH2D2A LRP12 THEM5 SERPINB11 TMEM181 XPR1 SEMA4D TLE6 FZD3 SPATA31F1 CGNL1 GDF6 PDCD1 FZD7 ISL2 TGFA GLI3 BCL9 CCDC148 ACADL CPZ CYSLTR2 SMAD6 PPFIBP1 PBXIP1 MXI1 DNAJC10 STC1 GAST SACK1C CCDC87 PPHLN1 MAGI1 FREM2 C1orf94 PDK1 WNT7B SLC16A10 IGF2BP1 GBX1 RGS6 CRYGB CLEC20A SCNN1G SMAD9 NELL1 FGF13 FAM221B CLIC6 GATA3 OOSP4A TMEM171 PKP2 SLC39A2 SOBP FST ODAM BMP4 PKP4 KCNJ16 FAM184B IGF1R LAPTM4B HTR1B RALGAPA2 SGSM1 CCDC169 ZFPM1 NIPAL1 TMEM260 DUX4 CYP2C9 BCAR3 PNMT ZMIZ1 CCDC80 SPO11 SMIM33 ADAMTS19 RNASE7 TXNDC2 SUGT1 BTG1 ADH1C
Column: 41593_2026_2432_MOESM2_ESM.xlsx-Supplementary_Table_2-Unnamed_4

Genes (92): PATE1 ANOS1 C8A SERPINA5 LRRC38 TMCO4 PLD1 PARM1 NREP TSC22D1 DOC2B INTS6 RUBCNL CWH43 GJD4 PSPC1 SLC26A7 MYBPC1 SPATA16 CASP6 ARHGEF10L CDH7 SIX3 CLMN DTNB TRIM24 OVOL1 ANKH ITPR1 ELOA2 CES5A POTEM PROK2 HOXD8 HHATL CR1 MAGEA11 CAPN13 TREML2 GALNT14 HGF FRK ISM1 CLDN11 BTC DNASE2B WDR5B TARM1 MCHR2 LRP2 SNTB1 PTH2 NPIPB11 MAL CYP26A1 VDR TGM5 CENPW HTR2A KCNK13 CYP26C1 KRT81 OR52N1 MAB21L3 C8orf74 EHD3 PAXBP1 CLDN14 CCDC13 GSC HOXB5 PDK3 PRSS38 PLCL2 EREG ATP13A5 SPATA13 EPN3 MUCL1 RAPGEF4 FRMD5 IGF1 IYD DAZL CTCFL LGALS7B LRRC8D ELL2 DPYD SGMS1 WDFY2 EGF
Column: 41593_2026_2432_MOESM2_ESM.xlsx-Supplementary_Table_2-Unnamed_5

Genes (89): CHRM1 GRIK4 ADAM29 SLC12A6 NXPE2 CPXM2 BPIFB3 FMN1 ASAP1 MISP AOC1 WSCD2 RELN IL12RB2 FGF19 GRB14 BCL2 NMUR2 PRDM16 CLDN23 DCLK1 PELI2 ATG3 SIX1 MYH14 GJB6 EIF3E EFHD1 ELF5 NWD2 SLIT3 SPIRE2 GJB2 PRKD1 IRAK4 ACKR3 PCOLCE2 LIMCH1 NPY2R DIPK1C FBXO44 CLCA2 SRGAP3 FFAR4 IRX6 FOXG1 P2RY4 GDNF PTP4A1 PRRT1B UST WNT5A HS3ST4 FOXD4L3 ASXL3 TWF1 LRRC3B SLC26A5 TMEM117 FZD5 SPOCK1 TGFB2 BLTP3B LYPD6 SERTM2 OTOA FXYD6 SORCS2 BPIFB4 IRX3 GALNT1 GDF11 IRF6 ITGB6 ENTPD8 FBXO2 CLDN10 CTLA4 KIAA0825 CYB5A FGF3 CCK SHISA9 PEX5L TRDN GPX6 IDO2 LLGL2 TRIM75
Column: 41593_2026_2432_MOESM2_ESM.xlsx-Supplementary_Table_2-Unnamed_6

Genes (130): C10orf120 CEACAM6 SNX31 FOXD4L1 LYPD2 IMMP2L TBC1D16 MGAT4C GGT7 SLC15A1 RICTOR SPMAP2 OTX2 RGL3 PMIS2 PTPRD IFT81 TMPRSS11A IAPP OTOGL OTX1 CRLF1 GABRR3 UBA6 PAWR ZNHIT6 LDLRAD3 ZNF439 RBM47 FEV SLCO1B1 ISM2 SLC27A2 CRISPLD2 OR11G2 GLTPD2 PIK3C3 GLYATL3 CIROP TDRD15 NELL2 SLC16A8 TBC1D4 DNAJC22 ATP6V0A4 POTED IGFLR1 SERPINB3 ABCA13 GRAMD1B ACSM4 SOX21 ERICH5 BBOX1 OR1L6 SSTR1 C20orf202 LRIG1 ABCC6 NNMT LMO7 SMOC1 ZBTB16 TEX15 SGK3 HYCC1 TBX21 SDR16C5 ALDH3A1 WSCD1 CD200R1L RSPO2 OSBPL1A EML6 SLC4A7 STUM KCNIP1 SLC9A4 RHOH DISP1 VTCN1 ENTPD3 LRRTM3 AATF LIM2 MPV17L SLC19A1 AREG GJA10 TMEM95 MOBP DMBX1 MUC15 GPT IL17RD CNTN3 DMRT3 STIM2 SIDT1 DMRTA2 MS4A12 TGM7 KCNH5 MSR1 SIX2 CAMK2D AGBL1 LIPH NETO1 PRRG4 KCNIP4 SLC17A2 HDC WNT9A CLEC6A ZFP36L2 SYT1 CACNA2D4 GFRA1 KHDRBS2 BORCS6 CCR7 AGT ADGRF1 SLCO1A2 PRR18 TAS2R1 SMOC2 ASIC5 TSPO2
Column: 41593_2026_2432_MOESM2_ESM.xlsx-Supplementary_Table_2-Unnamed_7

Genes (618): TSHZ2 FAHD1 IKBKG ZNF728 RNF207 CIAO3 MYLIP RAB44 MINDY1 BAG2 GPR180 CAPG LINS1 OVGP1 MTSS2 MYH11 UPK1A C6orf141 PPP4C ZBTB4 USP2 CCNA1 SMIM1 TNIP2 HNRNPC AKIRIN2 PRR27 RAB17 BET1 RBMS1 FAM186A C4orf36 MRPL3 ATP6V1B1 APOBEC3A GPAM CEACAM8 REX1BD RAN RLN2 ADGRG2 NXPH1 GLRA2 DUSP12 TMPRSS11E CLEC19A FBXL4 CCT6A UNC45A PRSS56 ZNF117 GSTP1 METRN COL18A1 KCNH3 CHMP7 ALDH3B2 FAM181A CSN2 LHFPL7 SLC4A9 HTN3 IL2RB RPH3AL PAQR8 AKAP19 SLITRK5 C11orf71 RBM45 NEU1 MPZL3 MAMSTR DCXR GFRA2 ZNF385C NIT1 ATP5MC2 ANXA10 MED8 SLC39A14 ARNT2 HIGD1C STATH CDC42 KLHDC7A PSORS1C1 TAF9B MAMDC2 GBP7 TRAPPC4 SMIM10 TAX1BP1 TRIM34 TXNRD1 KLK13 MSLN OR2F1 FAAP100 CNDP2 ACKR4 TSHZ1 NUTM2D EPPK1 TGDS PGBDF DCTD CMAS CPLX4 DKC1 TIMP4 TMEM107 ALDH1A1 NPNT OR51B2 SPDYE2 KLHL29 CAPN12 GCM2 AIP PCDHB13 RAB6C BAG6 FAM167B DCC NFKB2 CACNA2D2 LINGO4 FBXO21 PAIP2B OTOP2 DUS3L SP7 ABTB1 CCDC6 EDARADD ZNF572 TCTN3 MAGEB17 SSR3 RAB11FIP2 MYNN FABP5 ZSCAN29 SPON2 PARD6A MCUR1 KLHL34 GLIPR1L1 REN FLOT2 SLC15A2 MT1F IFRD1 ASB18 CHMP2A CRISP2 OR2AK2 C17orf113 RHOU FAH RFPL1 NKAIN4 CCDC172 NAA30 ZNF10 TMC5 SPTBN5 ALDH1A3 TSPOAP1 B4GALT4 FZD1 ZNF829 MYBPHL ZNF773 ABCC4 MAL2 ADAMTS16 YPEL3 ABHD17C ARRDC4 MPP4 PCYT2 PNKD CHI3L2 TMT1A LEFTY2 NPFFR2 FBXL14 SSBP4 ANKDD1A PRDM7 CA2 POLR1D UFSP2 SLC2A9 TM9SF2 TRABD NDUFB5 EEF2KMT PTPMT1 ODC1 DEFB107B MGST1 ZNF101 TDRD6 RGS14 IRX4 PAFAH2 ULBP2 STX16 CDC34 BAZ2B NAT8 SFXN5 TSLP CCNK ZNF454 AMBN LMX1B LRRK2 EPHA4 CD2BP2 PLA2G7 PNLIPRP1 TTR ZNF112 NAA16 HMBS CLCF1 MOCOS TBC1D9 TFAM POLR2A DROSHA IRGM KCNA4 DSC1 BBS9 FXYD1 DNAJB1 FBXL7 FRRS1 ZNF584 SBDS CDKN2AIP WNT2B CD47 ABO ASTE1 CLDN3 MLXIPL DBT ENPEP PLXNB1 STON1 PCSK1N VAMP8 ZBTB43 BCAP31 TM9SF3 SLIRP TSGA13 COX14 C4orf51 GBX2 TRMT61A MSX2 MEPE WDR19 NOS1AP CALHM6 ELL3 SPINK5 SYNGR2 GOLGA8R TAAR2 KRT40 RDH10 HAS1 WDR77 AMOT PPP1R26 BAG1 EPPIN SAA1 PKP1 ZBED6 RBM42 RASSF6 CACTIN GCK NRIP1 SNAPC2 LY6G6D POLN MVB12B FAM110C LY6G6F SLC35D3 UBE2D4 GZMM WNT3A ALPK1 PYCR3 WFDC6 NCKAP1 KIRREL1 DSC2 MAP3K5 WFDC9 LYRM1 CCT5 NT5DC3 RTL6 MOSPD1 CYB561D2 BRINP2 SAMD12 ELOVL6 PCDHGC5 NEUROG2 DUSP3 STXBP2 CR2 SLC61A1 SNRPF ATP6V1G3 MPIG6B SIGLEC15 DHRS13 JRKL USP19 PRKCD TMX4 COA6 PDE6B CD300E CHMP1B MYOM3 FXYD3 TMCO5A ANKRD40 ASB9 CCT8 IGSF6 OBP2B CD22 MTERF1 IL5 RGL4 TMEM31 PRMT2IP ATXN1 CDKN1C PHF5A DYNLT1 USP54 PGAM2 ALS2CL RELCH MARCOL COL4A5 DUXB TBC1D7 NDUFA11 SLC24A4 N4BP2L2 FOXI1 PHYHD1 TIPARP KLF5 ASCL2 GBP3 ARK2N NDUFA5 CNGA1 IGLL1 MRPL30 ALG1L2 FOXH1 EPB42 CLDN16 ZNF708 KLRF1 STPG3 AHSA1 KCNK1 YY2 IDS FOLR1 TEX38 PPL CBS S100A2 RBP1 IFITM1 RAB40B VCP RASSF9 AADAT OR2A12 SLC25A11 CHST4 RFXANK KIRREL2 PJA2 NEURL3 NR4A2 SP4 USP5 SLC25A15 SPINK6 NHSL3 NANOGNB CFI ZNF550 PPARG CGN CLEC5A GPR155 KDM5B VTN PDZD9 XTBD1 CORT SLC44A4 ZFP42 DCAF12L1 C5orf46 ATP6V0B NDUFAF4 FIBCD1 C1orf226 THG1L SMC6 EVPLL VWA7 AURKC EMX2 KIAA1586 WDSUB1 TSPYL5 BIRC3 MBD6 IMP4 COL17A1 PRSS2 ZNF274 REC8 ICMT AKAP17A CYC1 ZNF880 SNRNP25 MSANTD4 LMAN2 C1QL4 FAM217B ZFP3 BTD PLIN2 SLC71A1 SYT17 FAM32A DSEL C19orf67 ENOX2 CHRND CDSN PSMA8 PHKB BPIFA2 ALOX12B LTBR MDFIC WNT4 ECHS1 CDS1 GPD2 MT-ND6 MT1X ASB16 SPART MYPN ROS1 BCL2L15 CAPN1 GPC4 MRPL11 OR13C3 DUSP11 MOG DMRTA1 FAM219B SLC30A4 SULT1A4 VKORC1 SCX HYAL4 MOV10 AGL BEND5 SLC75A1 WDR18 CRLF3 STT3B FAM171B ZNF200 TPGS1 CELSR2 KLF1 CCDC124 GRK7 SOWAHB PINLYP WFDC10A SLC30A8 CAV2 TF SPTB NFIA MSTN DEFB104A ZBTB20 CD9 DDX28 SHMT1 LIG4 ADAMTS9 ZNF630 SLC24A1 CNOT7 ZNF764 SFR1 HERC6 MRPS9 ADIPOQ LMX1A IFT22 WIZ C19orf85 MBD1 OR2L2 LMAN1L PDE6C PLXNB2 APOM RNF212 SLC25A21 PEX1 ACP7 ALK GHDC CCDC89 RFX6 TRAPPC2B EPHB6 YIF1A ZNF784 C18orf63 HLA-DOB S100A14 OGFOD1 OSBPL8 WHAMM PRICKLE2 APOBEC3H WFDC8 MBOAT4 CDC50B TMEM208 DDX17 DUSP19 TMEM64 FBN2 CXCR6 GBE1 HMGN3 HSD17B2 NXT1 C17orf107 FNDC11 NFYA S100A5 PRR15L ZNF563 EI24 FAM3B ABHD11 PAX8 NPRL2 CRABP2 OPRK1 MED30 DDX51 TMEM52B PPM1J PGR RBKS CCDC28B GML MEX3D PDCD1LG2 SPCS2 SP8 MOB1A AP1S1 LRCOL1 ADAMTSL5 MPZL2 CD27 ZNF581 TRIM38 DTWD2 GSTO1 NFE2 TMED7 MARS2
Column: 41593_2026_2432_MOESM2_ESM.xlsx-Supplementary_Table_2-Unnamed_8

Genes (622): CD34 DAPK3 LDLRAP1 PTK2 AGFG2 TIE1 FGD5 TSPAN5 C1orf115 TLNRD1 FOXD4L4 ETS1 NPTN PARVB NT5C3A MMP28 MYH9 SCARF1 ROBO4 ESAM PIP5K1C EXOC5 TSPAN9 ITPR3 LXN PPM1F ELOVL5 SLC23A3 VIP RAMP2 CMTM3 PDE2A UBASH3A RFX8 GDPD5 PVR BNIP2 BOK TTYH2 GRK5 WWTR1 HSPB9 MFSD2A KLF2 ACSM2B C2CD4B KANK3 DENND2C RAMACL CCNYL1 SCN4A LHX6 MGST2 JUP HHEX SOX7 IL6 ARF6 ABCA4 TPM4 ELK3 RHOB TCIM SH3BP5 LUZP1 PTCHD4 SELP RAPGEF3 PES1 RHOA TRIO CORO1C MRTFB FILIP1 CD2AP CPNE2 SPTLC2 PRCP TMOD3 SNRK CLEC14A RGCC RAPGEF1 CCNY QRFPR CASP10 CASKIN2 CDK17 OSMR RELB LRRC32 EGLN1 SMURF2 FOXF1 NLRP12 HMBOX1 KIF13B CEACAM19 LIMS4 ELMO1 ZNF679 STK17A PLCG2 TMEM235 DYSF CAVIN1 FOXL2NB CDR2L CD40 IL27RA ITGA5 RP1 GNAI3 HYAL1 ITPRIP PRND AP2A2 SLC2A1 ARHGAP29 ESM1 ITM2A IL6ST PICALM UGT2B17 KITLG VWF KCNN3 BMPR2 N4BP3 PECAM1 GRAP ABCG2 DIPK1B FAM43A SLC38A2 PML ADORA2A CFLAR ALPK3 IGFBP1 SSH1 HEG1 EML3 KDR FSCN1 HYAL2 PIM3 MYORG IL32 ARHGAP18 PTPRB AGAP3 TCF4 PCDH12 PDGFB TTN AFAP1L1 PODXL ELF4 LRRFIP1 MCU NLRP10 CCDC141 GBP4 DIPK2B PPP1R13B RAMP3 LATS2 PLSCR4 NEK7 ENTPD1 ADGRF5 NPIPB4 EDN1 ZNF799 SYCP2L WASF2 FCHO2 ARL15 CHST1 HOMER3 CASP4 CLEC3B RYBP FXYD5 PALD1 NRP2 VSIG2 CA5A SIK1 PPP2R5A FAM13C TACC1 AP5M1 KLF4 VAV3 SLC38A5 SLC39A10 SHANK3 BCL6B CAPNS1 ARHGEF15 RASSF3 TCF15 PKD1L1 SMTN TMEM233 PTPN12 SLC12A5 ANGPTL8 LONRF3 EMP1 PRKD2 MBNL1 SELE CAVIN2 FOXO1 ADM IQSEC1 MFSD6L SHISA5 SOCS3 GOLGA8M BDKRB1 TRIM47 PDZK1IP1 GIMAP8 MLKL MMRN1 MYOC EYS SULT1C4 BTNL9 ICAM2 CD55 SEMA4C SHE TAL1 ARHGAP31 ZNF366 HTRA1 SRL JPH1 CDC37 NOSTRIN GNB4 F2R ADGRL4 VASH1 CD99 PTPRM UFD1 PRKCH MCF2L NPR1 TM4SF1 PIEZO1 SLC22A10 CARD8 ENG TPM3 ACTR3 TRAF7 HLX LMCD1 CEACAM21 AKT3 FLOT1 KLF3 ZDHHC3 NECAP2 TTC13 PCDH1 A4GALT CDA RPS6KA2 NOTCH4 ADCY4 HLA-E GJA4 SPTBN1 IL4R DLL4 EOGT NOTCH1 NPIPB3 LDB2 MACF1 PREX2 IGFBP4 MAP4K2 TRPM6 RASSF2 ST8SIA6 LIMS3 CCL16 SLC5A4 PLXND1 MEF2A TBCD SEC14L1 PEA15 ZBTB46 UPB1 CAPN11 CARD10 EXOC3L1 SAMD9L JAM2 FDPS BLCAP RB1 ZNF436 FHL2 SLC22A23 SLC35F2 CHST12 NHERF2 USHBP1 MMRN2 GPSM3 PDE10A GALNT18 DPEP1 SLC29A1 ERICH4 CLIC4 NLRC3 DNAJC18 TAOK2 ZFYVE28 CLEC1A ACVRL1 POTEC SACK1A EPAS1 ARAP3 KIF26A SH3TC1 COL15A1 ATP8B1 MROH2B APOL3 FKBP1A CD59 LRRC8A TEK NPIPB5 SOX17 FLT1 CXCL1 FRMD8 FAM89A PIK3R6 EXOC3L2 MAPK11 COTL1 CEP68 PXDC1 ARHGAP27 MSRB3 CLDN5 HOXB3 CD58 SHROOM4 GAB1 SHB NR5A2 ITPKB GIMAP6 KL TM4SF18 CDH5 DENND3 PLVAP AADAC NOVA2 SMAGP FAR2 RNF145 RASAL2 BCAR1 NOD1 ABI3 ATL2 PAK2 ACVR1 MMP25 FAM124B DUSP5 LMO2 SAMM50 TNFSF10 DGKH GIMAP1 DIAPH2 HOXD3 ARHGEF28 TMEM44 GNAQ KRTAP5-7 PALMD CDH13 EIF3I MAP3K11 PLS3 PON3 TNFRSF10A EGFL7 MOB2 MRPS22 SAMD7 TCN2 PREX1 FHOD1 RBM17 KCNE3 FGD6 NOS3 NIBAN1 FBXO39 GIMAP7 CETP CCM2L GRPEL2 ANKRD40CL HOXA3 HLA-A GNAI2 MALL LSR CD320 SPAAR FAM241A FMNL3 SSUH2 RSU1 LDLR TSC22D3 LYPLA1 TGM2 MYCT1 EFCC1 OR5AU1 HLA-B UTRN MAP3K3 ANO2 SYNE3 LRP5 FOSL2 RXFP1 STX3 FOXL2 IPO11 TBXA2R SPRY3 TMIGD1 CHST7 PARP12 ST6GALNAC6 GSG1 ADAM15 DEPP1 MSN SDCBP2 SPEGNB MYRIP KIAA1671 FAM78A CDC42BPB SLC30A1 PRRG1 CRIM1 CAV1 GPIHBP1 SETD7 IL33 TECPR1 RPA4 CCDC85B FZD4 CCR4 PROCR HSF1 FAM110D HAL APLNR ATAD3C A2M BHLHE40 ESYT2 DOCK4 TRAF6 CALHM5 RASGRP3 ZNF467 SNTB2 LMBR1 GIMAP4 EHD4 SLC2A3 TSPAN18 SFTA2 EFNA1 SIPA1 PON2 NOX4 YES1 FGR KLF11 DOCK6 BTNL8 C2CD2 OIT3 PITPNA S1PR1 ADAD2 TSPAN14 GRAPL GIT1 ECSCR TNFAIP3 CLIC2 TNXB RASIP1 PPP1R16B SYCP1 GNG11 TDRD10 HOXD4 GIMAP2 TAF1C TTLL2 EXOC6 PLEKHG1 HDAC7 CHRM3 ELOVL3 FLVCR2 CD93 LIMS2 LRRC8C DAPK2 GGT5 ALPL HOXB4 SMIM20 SLC9A1 RAMAC CHST15 SOX18 FLT4 KLHL5 TBC1D3F PLA2G4C ERAP2 HAPLN3 GRB10 GOLPH3 FAM9C NPDC1 PRICKLE4 CNOT6L ST8SIA4 EPHB4 RAB11FIP5 RAPGEF5 HSPA12B NIBAN2 SULT1B1 C17orf67 TMC7 GPR33 APLN GIMAP5 GPHRB NLRC5 LRCH1 ICOSLG ABHD17A GASK1B ABCB1 ANXA2R F2RL1 RBMS2 FIGLA FLI1 CD109 TBX20 WFS1 MYO7B KLF6 ITSN2 PRKAB1 CBX2 PLEKHA1 USP31 ACTN4 TNK2 TNFRSF10D PGS1 HSPG2 DOCK9 THSD1 HLA-F DUSP6 LIMS1 STAT3 SNX3 CC2D2B CYYR1 MAFF TMEM204 DNASE1L3 PRX ACER2 TNFRSF10B DUSP1 CCL14 SRARP TNFSF12
Column: 41593_2026_2432_MOESM2_ESM.xlsx-Supplementary_Table_2-Unnamed_9

Genes (399): ALCAM ZNF253 AMER3 ASGR1 CXCR4 CADM1 HDGFL1 MID2 DCTN2 PTPRO DGAT2 KRTAP5-2 PHC2 HLA-DRB5 ZNF124 TNIK AP1G2 PCBP4 FIMP1 UCHL1 TLX2 ARMCX3 ZNF195 ZC3H12B STH AKAIN1 S100A10 HTR1E FRMPD1 NHLH2 SYT7 CYCS FBXO10 SHH ACKR1 KCNB1 MPP2 SCN3B SMAD1 LANCL1 TMEM120B TIMM50 ARID3B C14orf132 C11orf87 NPR2 FAM219A SCRT2 BAALC EIF4EBP1 ELAVL2 GRIA3 BHLHE22 KLF13 SLC35F4 CCSER2 RPS6KA3 C1orf216 LRRN1 ZC3H8 TCEAL6 SLC25A18 MBOAT2 ST8SIA5 GRM8 NEFM PTPRH RHBG SLC25A51 SCN10A ECE2 GOLIM4 STX2 LUZP2 EPHA5 TSHZ3 FGF10 GADD45A CHRFAM7A TMEM131L PCDHA11 GFY ZCCHC18 ZNF570 SLC68A1 SEMA3A CSMD1 SOX11 CNTNAP5 ANKRD55 PLPPR1 PLD5 PRDM8 CEP15 OR10AD1 ASIC3 RAPGEF6 DDN LRRD1 KRTAP5-8 CCL26 LAG3 RTN2 DRAXIN ADAMTS8 ATP11B FOXO6 CTC1 CDH10 KLHL35 SCARB2 PALM MAN2A1 FAM167A ADISSP LGI1 CHRNA3 CENPV STEAP3 SLC45A3 SHF CAMK4 C1QTNF3 RCOR2 CHN1 LGALS16 ZNF250 ZSCAN9 BAHD1 MYCN CLCN4 PUS7 JPT1 RSRC1 NEUROG1 CCDC85A APLP2 KCNH1 AKR1B10 ASTN2 FNDC5 MAMDC4 FRMD4A ST18 SCN3A NRG3 KCNJ12 CECR2 ZNF34 LAS1L ZC4H2 SPRN PCDHAC1 TSTD2 TRIM2 SERPINI1 GALNT9 PSMG4 C3orf80 POGLUT2 FBXL8 NEUROD2 LRRC7 PCDHA3 HCRTR2 HEATR3 MB21D2 FCHSD1 SNAPC3 TUBB3 CBFB GALNT15 STMN4 PGBD5 PPP1R17 PPDPFL RCL1 PCDHB4 IGFBPL1 FSD1 FAM171A1 ICA1 ATP1B3 MEIS3 ABHD2 FKBP1B TRIM9 TMEM132E CHD4 NTRK3 CACNA1H MIDN JAKMIP1 SLC6A3 OR2L13 PRDM12 IGFL2 HCN1 TMEM88 ALDH8A1 HEPACAM2 ANKRD28 ST6GAL2 ISL1 CDH2 TUBA1A SYT11 ACVR2A ACVR1B GPR88 GRIK2 OR13C2 AKAP12 PCDHB16 ZC2HC1B UCN3 TLCD3B BASP1 TRAK1 VEZT MTMR9 ADD2 ZNF71 ZNF385A CLGN ERO1A KCNH4 NEDD1 OLFM1 RALGPS2 ELF2 RSBN1 GABRA3 PDP1 IGSF9B CYP51A1 CKB DUSP8 PCDH10 CATSPERQ RPH3A PHOX2B EPB41L3 VSTM2A P2RX2 GOLM1 TMEM196 PNMA2 C1QL3 SST SHOX2 ADAM11 THSD7A MAFB IMPDH1 KCNK10 INSL6 ZNF33B TMC3 SCRT1 PPM1E MAB21L1 NKX6-2 GPR137C MMGT1 RAB6D AMACR PRPH THOC5 KLRG1 RFX4 TINAG PRDM4 MEX3A IER5 SERINC1 HECW2 PRCD AMER2 NEUROD1 SPMIP6 LGALS13 LRRC26 NPTX1 PIK3R3 AFAP1 NRXN1 CASP3 PANX1 GOLGA4 DCX KMT2A TMEM169 TRIM71 CHGB TMCC1 SEMA7A RAB9B HTR3A GFM1 LRTM1 GPR85 GRM7 P2RX5 SH3GL3 GOLGA6L7 CLEC4G BICD1 MACO1 XKR7 NCOA2 MINAR1 CLDND1 CDK5R1 TXNDC16 TLE4 CACNG5 CELF3 CTTNBP2 CTSF CAMKV RTBDN PLGLB1 NEFL PF4V1 CHRNB2 OVCH1 ZNF208 UCN2 RPP25 NUAK1 SULT2A1 SLITRK3 GPR27 PCDHB10 LYPD1 RBFA LHFPL3 RNF112 KCNG4 CACNA1E FASN SERTAD2 ARMH2 ZNF300 ANGPTL1 INSM1 LIPC NRN1 COX5A GGN APOBEC4 SLC17A5 AMH INSM2 ZBTB44 SCG3 MYT1 ZSCAN2 TUBB2B KLK1 NRSN1 CHRD DEFB131A NOCT ACVR2B SCN5A DYNC1LI1 DPYSL4 RALYL CHRNB4 CYB5R4 ADAM7 KCTD16 MAGED4B AKAP5 CNTFR NSG2 GABRG2 FREY1 TTLL11 CERKL IGSF23 PCDHB14 GNG4 TMPRSS11D TTLL7 KLHL24 GPR15 SGTB IL7 PIK3C2B RNF130 NALCN LMBR1L SIT1 MAP1LC3B TBC1D25 BRINP1
Column: 41593_2026_2432_MOESM2_ESM.xlsx-Supplementary_Table_2-Unnamed_10

Genes (736): RGS1 CNPY3 OXT ABCG1 WWP1 LDLRAD4 ANKS1A PI4K2A RAC2 ARID5A CLEC9A IL1R2 KCNJ5 SPN PIM2 AKNA CAP1 FPR1 B4GALT1 CLTC TMEM273 TEX101 CTSL XAF1 RUNX1 SIGLEC10 ADAMDEC1 CARD6 TRIM22 TYROBP TCF12 CCDC200 SPP1 SMCR8 CD244 SNX6 CTSS RASSF1 ADGRE1 ADGRG5 PIK3CG FOS MICB HLA-DRA NINJ2 KYNU SKAP2 FCGR3B IL10RA ARHGAP15 LY75 STAB1 RHBDF2 GYPC CD36 CCL4L2 SIGLEC7 IL21R AFF3 SPDYE4 SESN1 APPL2 TERB2 SUSD6 GZMA DAGLB EPSTI1 IZUMO3 MPL CD2 ADORA3 CD200R1 UCP2 PTPRC BLNK LPAR5 MYMX RASL10A CTSW MS4A7 SELPLG PIK3CD GNA15 LYN SLC17A9 GJD3 LPCAT1 LILRA6 MGAT5 SP140L MAFG SP140 MUC17 CCDC88B OTUD1 CYTH4 BCL3 C5AR2 ITGAX APOBR SLC11A1 ARL11 UBE2L5 TGFB1 RESF1 MYO9B CLEC7A LSP1 CAPZB CD38 SIGLEC14 SUCNR1 PTPRE SLC43A2 PPP3R1 CEBPD SLC25A45 CNR2 CD48 MYO18B GLUL NME8 HCK LAT2 HERC5 CFB INAFM2 RNASET2 ELL FCMR NFKBIZ RNASE6 ACSL5 VSIG4 CTSB ANXA1 FERMT3 MAST3 OR2AT4 ATP2A3 F13A1 MAN2B1 FGL1 PRR5 ADA2 HPSE GNA13 IL4I1 RENBP DENND4B NEURL2 C11orf21 TNFRSF1A NFAM1 DENND1C PTAFR MANBA TMEM268 ARHGAP30 TMEM86A TFRC TNFRSF1B FES ZFP36 PLEK FLT3 TMEM106A HLA-DQA1 ZSCAN4 SAMSN1 CD14 KCTD7 LGMN CCL8 MGAT1 AOAH MS4A14 GLIPR1 NCKAP1L CHID1 TMEM40 SH3RF3 RGS10 CIROZ SRGN SPRED1 CTSG CD86 C1QB EEPD1 LRRK1 LGALS9 GNLY RABEP1 BID DOK2 NRGN BTK APBB1IP CXCL8 CSF2RA SIGLEC6 ANTXR2 FCGRT PGK1 OR10G4 RGS19 SMAP2 NCF1 ZNF831 S100Z CD83 FAM20A TBXAS1 LIMD1 CD84 ACY3 ERMN IL1B BIN2 TLR4 TNFSF18 VPREB1 TFEC BANK1 CCR1 COQ2 MNDA VNN1 MS4A4E P2RY6 FCHSD2 CD1C HAVCR2 B2M RILPL2 SLAMF1 NRROS SP100 MPEG1 RAET1E CCL4 TRIM40 HMOX1 ITGB2 GMIP ZC3HAV1 SNX30 VSTM1 USP36 PLA2G15 BLVRB XAGE2 LCP2 GPR174 GPR132 IRF8 BMP2K EAF2 LPAR6 CCL3 PLB1 SLC37A2 SLC39A12 MAP4K1 SLC31A2 TREML1 AMD1 NINJ1 FOXO3 SLC7A8 IKZF3 TLR8 WDFY4 RUFY4 MAPKAPK3 CEACAM4 TLR5 F2RL3 IKZF1 SLC15A3 MS4A4A TTYH3 RIPK3 BATF2 TUBB1 TBC1D22A NLRP3 PSMB9 ARRDC2 CSF3R ATP6AP2 C1QC LTB PAX5 ARHGAP45 TFEB SOWAHD GRAP2 CD300LF SH3GL1 MARCO HLA-DPB1 CLEC17A RCN3 GPBAR1 FOLR2 TLR10 MCOLN1 TAGAP PRF1 ABCA1 SLFN11 NCF2 CORO7 AP1B1 CPA3 IFNGR1 FCAR POU2F2 GFI1B TIPE2 FMNL1 GP6 AMDHD2 OR1E1 CD37 PLEKHO1 TMEM37 ADAP2 KLF10 CYSLTR1 CCL3L1 MPP1 RCSD1 SMR3B PPBP CD163 CASP1 CLEC1B PADI4 PTCRA PTGS1 SIGLEC9 DAPP1 FCER2 TLR1 BLK WT1 TPK1 TCIRG1 ARPC2 SH2B3 FCN1 HRH2 PRDM1 ABCC3 EPS15 CCR2 PNPLA6 KLHL6 NAMPT AIF1 CTSZ ARRB1 SPZ1 CD3G RAB20 CMKLR1 CASP8 CARD9 TIMD4 GPR34 SIRPA C16orf54 MILR1 DRAM1 FYB1 DNAJC5 FGD2 CD40LG PIK3R5 OGFRL1 GPR160 MATK ARHGDIB CORO1A NABP1 DOK3 RNF135 RNF166 P2RX1 TNFSF8 ADGRE2 NCF4 NKG7 OSBPL11 LAPTM5 SLC8B1 JAK2 ITK ATG4C CD69 UBAC1 HLA-DRB1 HK3 DOCK8 ERVW-1 ZC3H12D SUSD1 BTLA RREB1 C3AR1 GUCY2F DHRS9 IL6R CD74 WAS NCOA4 CITED2 BEND2 P2RY13 CIITA SIRPD TLR6 ITGA2B RGS18 RYR1 GZMB TNFRSF9 FPR2 LY9 LCP1 WDR44 VN1R2 LYZ SERPINB6 NRP1 PAQR7 TBC1D12 CXCR2 KCNG2 THEMIS2 CYBB HBEGF SPI1 MGAT4A MS4A6A FPR3 SLC38A6 FKBP15 VNN2 C7orf33 HTR6 OSTF1 RCVRN OCM2 IFFO1 MEF2C RHOG CREM MYO1F AQP10 GAB3 GRB2 CLECL1 HCLS1 P2RY8 ARID3A GPR141 TMIGD3 TRPM2 MPO MVP AMPD3 SAMHD1 OAS1 EGR2 TMC8 DRAM2 FCER1G CD7 PLEKHO2 VENTX MICOS10 ZFP36L1 UNC93B1 CCR5 GPR65 LY86 SH3BP1 GNAT1 LILRB2 HCST NFKBID FUCA1 DPEP2 GJB3 SIGLEC11 OTULINL GBP5 COLGALT1 ARHGAP4 MYH1 CYBA B3GNT5 CCL5 PATL2 PRAM1 CXCL3 RNASE1 HDAC9 DEF6 GADD45B CSF2RB LST1 PIGX LGALS12 RBPJ PIK3AP1 PLTP CYTH1 LRRC74A TNFAIP2 MFSD1 P2RY10 MAP3K8 CALCR KLK5 SLC40A1 UNC45B LILRB5 P2RX4 TESPA1 PLD4 RAB39A PIK3IP1 HRH1 EHBP1L1 KRT1 GPR75 ATG7 CD209 TBC1D14 PLCB2 LILRA2 APOL1 IL2RG CBLN3 RNF213 WDR91 TLR7 IL12RB1 CD4 MYO1G ADGRE5 LYL1 STK17B TSPAN32 SLC9A9 ITGAM ASGR2 SLFN12L BATF3 TM6SF1 MX2 LILRA1 TLR2 PTPN22 SLAMF6 LILRB3 INKA1 SPACA7 ITGAL ICAM1 IL17RA GAPT SAMD9 FCGR1A NPL SLAMF7 IL10RB KCNK6 B9D2 SLC7A7 VAV1 SLFN14 APOL6 MEFV ZNF267 DNTT ARHGAP25 TNFRSF11A PARP15 CD300LB RASAL3 CD68 LYVE1 SELENOP ZNF263 GPR84 LAIR1 NAIP LILRB4 TRIM50 TBC1D10C SNX20 ALOX5 STK10 LY96 SIGLEC5 F13B ITGAD PTBP3 NCOA7 IRF5 CCL2 VSIR C1QA CD247 MCEMP1 ARPC3 MKNK1 KBTBD12 GMFG ATP8B4 HERPUD1 RNF6 WASHC4 RRAGC TMEM156 JAML GAS6 ARRB2 PSAP TPST2 SASH3 RGS2 SELL DOCK2 ADPGK LILRA5 FCGR2A FCRL6 TXNIP SCML4 PDK4 MAN1A1 CD163L1 PMAIP1 DAB2 MRC1 FXYD4 AFF1 ADAT2 CREB3L3 CSTA ALOX5AP TRIB1 IRAK2 LILRB1 PLSCR1 CSF1R TMEM236 HLA-DMB CD180 GPR183 NFATC2 TMEM71 TREM2 RASGRP4 HACD4 FIG4 FFAR2 SIRPB2 NLRP1 CRTAM CEBPB TRAF3IP3 SYK TNFAIP8 CD53 CX3CR1 MYO1A MAF MS4A6E CAB39 SLC36A1 CXCL2 C3 C1orf162 CD28 RAB3IL1 CR1L HPGDS SH3BP2 PARVG MTSS1 ARL5C ZSWIM6 PLAC8 INPP5D LRRC25 HLA-DPA1 SLC22A16 BATF TNF SIRPB1 HLA-DQB1 B3GNT8 SIGLEC1 NCR1 OSCAR RELT CYTIP CARD11 CLEC12A C9 SPNS3 CLEC10A CRYBB1 SLA SFMBT2 CCL13 LAIR2 CD33 ADAM28 BLVRA LYZL1 ACAP2 DENND2D ARRDC5 TMEM150B P2RY12 SLCO2B1 LGALS8
Column: 41593_2026_2432_MOESM2_ESM.xlsx-Supplementary_Table_2-Unnamed_11

Genes (360): C12orf76 ASB11 FCGR3A GRPR SHROOM1 ATP6V1C1 SLF2 C4BPB MITF NNT NBL1 SGCD RAB27A MLIP ABCC2 SLC1A7 ALG6 DIP2C CPNE8 PIP4K2A TRIB2 VAC14 VAX2 RAB7A VEGFD CRYL1 UAP1L1 FER TAPBPL RGS20 SORD FAM53B FBXW5 IGSF8 ATP10A CLC BAG3 SNX8 SLC18B1 METTL9 PIK3CB JAK1 NMRK2 RAB24 SORT1 COMP KCNAB2 BACE2 RAP2B LRMDA FNIP1 SOCS6 DOCK7 SLC5A10 SULT1C2 CHSY3 MPV17 PIWIL1 CPN1 SLC7A6OS LHFPL2 NLK CPEB1 REV3L LYPLAL1 SLC43A3 VLDLR PAX3 TYR AVPR2 GPHB5 NLGN1 KIAA0930 MYO10 MYO5A ZFP57 RAI14 MRPS25 CD79B C13orf46 ABCB5 LONRF1 LZTS1 SAT1 GCNT2 SLPI BIRC7 ATM MFAP3L NR1D1 TULP4 GPNMB MCHR1 NPFFR1 NOL3 FLCN RHOQ TOPAZ1 SIX5 GNPTAB APOC4 FAM178B STX7 MET ZNF280A ST3GAL5 TRPM1 ARID1B RLN1 POLB CHST13 GALNT3 PRAG1 MLPH GYG2 HEXB TSPAN10 ASPA LGI4 LGI3 SLC7A5 LONP2 GIP TYRO3 CATSPERD MOSPD2 HPDL TFAP2E CCDC154 TMEM255A MYL10 LRRC39 AP5B1 C2CD4D NEIL2 EDNRB SLC2A7 COA7 NSG1 TFF3 PCDH7 TMEM215 R3HCC1L SYPL2 GCC1 HSF4 RTTN SERPINC1 TFAP2B TSKS WDR81 TARBP2 PIR LIMA1 BBS5 HTRA4 IL17D ADAM10 ZFYVE16 KIT NFKB1 CD226 SETMAR RIT1 BNC2 STXBP1 PLXNC1 ADRB1 PIP4P2 DMXL2 AQP9 PLA1A FMNL2 DUSP23 ZAP70 P2RX7 ZC3H12C MBP SLC22A9 NCCRP1 PGLYRP2 STK32A OSBPL9 ZNF750 SESN3 ATP6V1B2 FAHD2B ORAI1 FARP1 ERC1 SEMA3C EYA3 IRF4 APOE TAC3 GSTA3 TRAF4 CLCN5 NARS2 STAT5A CCDC50 RAB38 WDFY1 PRG2 ACCSL DMXL1 ADGRD1 STAM SLC2A8 HS1BP3 TIMP2 RIN3 ACY1 LPGAT1 PYM1 IRS2 PAMR1 TPP1 LRRN4CL MSRB2 SLC45A2 GCSAML MNMIP1 HPGD PLAC1 SSH2 UBL3 GMPR PTPRJ CLMB ATP6V0C LIMD2 C5orf58 GPR55 ASAH1 MIOX GEMIN7 LHB SDCBP COMMD5 ZMYND15 ACADS VPS18 PLEKHA2 FGB HPS4 CERT1 VAT1 FLACC1 SNCA AEBP1 TRAK2 CAPN3 PTTG1IP NAB2 S1PR4 TRIM63 ROPN1B ST3GAL6 APOC1 TDRD7 PLXNA1 PRKCE BEST1 ACP5 HAGHL GPR153 PHLDA1 RAB29 EVA1A TMED10 ESR1 ST3GAL4 FAS MLANA CDK15 BDKRB2 CCL28 POLR3G SERPINF1 TSPAN4 GPR143 LYST LURAP1 PATL1 DPPA2 BCAN TMEM176A LINGO3 CABLES1 GJA3 MMP14 COL24A1 TYRP1 BHLHE41 ZNF280B BCL2A1 C1QTNF8 UGCG GPAT4 INPP5F ALX1 SHC4 WDR26 B3GLCT OR6N1 RAB32 GJB1 ARHGAP42 GDF15 CPQ TP53I13 CYP27A1 SPNS1 OR2AE1 GAD2 NENF ARRDC3 AP1S2 TRAF3IP2 PADI1 USP21 ZFAND2B IGSF11 CPEB2 SPIRE1 APOBEC3D SLC24A5 CLCN7 ANXA5 C19orf73 ZNF697 ZNF106 ZNF749 MMP17 SLC5A2 CD44 KCNA7 SLCO4A1 FNIP2 PKHD1 KCNJ13 DCT CDH1 PIK3R4 SLC35D4 CHST9 GPR137B TFAP2A TNFRSF14 OSTM1 JARID2 ZNF2 GPRIN3 CABP7 PMEL GRK3 PDGFD SLC25A13 IFI16
Column: 41593_2026_2432_MOESM2_ESM.xlsx-Supplementary_Table_2-Unnamed_12

Paper: PMC13724278 (part 1 of 12)
